Paper: PMC6275401
Gene lists read by software from the paper's tables and supplementary files (Rummagene). Names were converted to human gene symbols, whatever the organism studied; row order is not kept.

Column: Table_1.xlsx-Sheet1-Unnamed_5
Caption: in intronic, upstream, and downstream regions of the phenylalanine hydroxylase (PAH) gene (Supplementary Table **S1**)  Click here for additional data file
Genes (50): RNF149, PARPBP, DRAM1, ENPP2, GNPTAB, CNDP1, TH, C18orf63, COL14A1, IL33R, PMCH, RPL31, PTPRM, IL18R1, PARP12, IGF1, SLITRK1, SYCP3, MAP4K4, DEPTOR, TAF2, CNDP2, NUP37, MYBPC1, DIPK1C, NPAS2, CREG2, MTBP, OPRM1, CYB5A, WASHC3, TBC1D8, ASCL1, PAH, RFX8, IL1R2, GRM8, BCL11B, DSCC1, TBXAS1, SNTB1, RAB12, SPIC, CRIM1, PDCL3, IL1R1, MRPL13, MTCL1, CHPT1, ZNF407
